Paper: PMC4193399
Gene lists read by software from the paper's tables and supplementary files (Rummagene). Names were converted to human gene symbols, whatever the organism studied; row order is not kept.

Column: f1000research-2-2686.nxml--Gene_symbol
Caption: metastatic cell lines (bone or lung) to the low metastatic cells ( Table 6; **Supplementary Table 1**)  Top genes with greatest expression differential in genes of high metastatic potential and low metastatic potential in bone and lung.High bone metastatic cell lines are: 1833, Scp-2, Scp-25 and Scp-46. High lung metastatic cell lines are: 1834, 3481, 4142, 4173, 4175, 4180, Scp-3 and Scp-28. Low metastatic cells lines are: MDA-MB-231, Scp-6, Scp-21 and Scp-26. The gene expression values for these cell lines (Minn et al., 2005) were used in a two-tailed t-test to calculate relative p-values. Genes with over three fold greater expression in bone lines and two fold in lung lines with p-values less than 0.06 are shownMMP1SPANXA1/A2/B1/B2/CSPANXCROBO1SPANXB1B2FOXA2RGS2NLRP3CFH /// CFHR1PTGS2KCNK1ANK3KYNUNR2F1HAS2LGR5SOX4RBM5MOCS1PRSS3KHDRBS3MEF2CGPR37ARHGDIBMUSKZDHHC17ODZ3ENPP4SULT1C2MMP16SLCO1B3PLCE1PELOLPXNNSBP1CASP1TSPAN13MAGEH1ANGPTL4NR3C2FLJ20489SERPINI1
Genes (8): CXCR4, IL11, KRT81, MMP1, SOX4, SPANXC, SPARC, SRGN

Column: f1000research-2-2686.nxml--Gene
Genes (37): ANGPTL4, ANK3, ARHGDIB, CASP1, ENPP4, FOXA2, GPR37, HAS2, HMGN5, KCNK1, KHDRBS3, KYNU, LGR5, LPXN, MAGEH1, MEF2C, MMP1, MMP16, MOCS1, MUSK, NLRP3, NR2F1, NR3C2, PELO, PLCE1, PRSS3, PTGS2, RBM5, RGS2, ROBO1, SERPINI1, SLCO1B3, SOX4, SPANXC, SULT1C2, TSPAN13, ZDHHC17
